Gene lists read by software from the paper's tables and supplementary files (Rummagene). Names were converted to human gene symbols, whatever the organism studied; row order is not kept.

Genes (12): UBE2J1 UBE2D3 UBE2G2 UBE2G1 UBE2E1 UBE2F UBE2I UBE2E3 UBE2E2 UBE2D2 UBE2D4 UBE2D1
Column: 41467_2025_65762_MOESM1_ESM.pdf-11-UBE2J2

Genes (10): UBE2N UBE2Q2 UBE2QL1 UBE2Q1 UBE2O UBE2K UBE2M UBE2L6 UBE2L3 UBE2NL
Column: 41467_2025_65762_MOESM1_ESM.pdf-12-UBE2R2

Paper: PMC12663187
